Paper: PMC10563216
Source: Rummagene, which extracts columns of genes from supplementary tables. Genes are given as human symbols even where the study used another organism, and not in the table's order.

Column: 12917_2023_3758_MOESM2_ESM.xlsx-LPS-Andro_vs_LPS-Unnamed_2
Caption: Supplementary Material 2
Genes (159): ABCC4, ABHD2, ABI2, ADRM1, AHCYL1, AKR1A1, ALDH4A1, ALDOC, AMPD3, APOA1, ATP2B4, ATP6V1A, ATRX, BCAR3, BTBD10, C4BPA, CAV1, CAVIN1, CCNB1, CD72, CDC23, CDK14, CHAF1B, CHORDC1, CHPF2, CRELD2, CRYAB, CYRIA, DAG1, DENND1A, DENR, DIP2C, DNMT1, EFNB2, EIF1, ELOC, EML1, ERCC6L, ERO1B, EXOC7, FA2H, FAM3C, FBXO11, FDPS, FLRT3, FNTA, FSTL1, FTH1, FUBP3, GNA13, GPC4, GUCA1B, GYS2, HK2, HMGB2, HMGB3, HMGCR, HMGCS1, HSP90B1, HSPA8, IFT80, INIP, JMJD6, KALRN, KANK1, KPNA7, LAMC1, LAMTOR5, LIN54, MAFG, MAP2K1, METAP2, MFN1, MIA2, MPRIP, MTCL2, MTHFD1, NAB2, NAMPT, NCAM1, NIBAN2, NOP16, NOP58, NSFL1C, NT5DC3, OGA, ORAI1, P3H1, P3H2, PACS2, PAPSS1, PBK, PDIA4, PDK1, PELO, PFKL, PFN2, PGD, PGK2, PGRMC1, PGRMC2, PLEKHA6, PLS3, PMM1, PMPCA, POLE, POLR3B, PPAT, PRDX1, PRDX4, PRDX6, PRKG1, PRMT9, PSMD11, PTPRS, PUS10, RAB34, RAB41, RAP2C, RPS6KA5, RRM1, RSL24D1, SCAMP1, SH3GLB2, SIPA1L1, SMARCA1, SORBS2, SOX5, SPTAN1, SQSTM1, SRGAP3, SSX2IP, STMN1, STMN2, SVIL, SYNE1, TALDO1, TAX1BP1, TEAD4, THBS1, TJAP1, TLE5, TLK1, TLK2, TMEM117, TOP2B, TPM1, TPM3, TPX2, TRA2A, TTC7B, TXNRD1, TXNRD3, UGDH, USP43, VPS4B, YWHAH, ZFAND6, ZMYM3

Column: 12917_2023_3758_MOESM1_ESM.xlsx-LPS_vs_NC-Unnamed_2
Caption: Supplementary Material 1
Genes (45): ABHD2, ADRM1, AHCYL2, APOA1, APP, BIN3, CAMKK2, CARHSP1, CHAF1B, CPNE2, CPNE3, CRYAB, CYRIA, DLL1, EFNB2, ELOC, FLOT2, FNDC3A, GOLPH3, LAMC1, NDFIP1, NFIB, NFIL3, NFKB2, NPEPL1, NPTXR, NT5DC3, PAK4, PCDH7, PEAK1, RAD23A, RBM3, RELB, SACS, SASS6, SEC14L1, SIPA1L1, SOX5, TAPT1, THBS1, TPM1, TRAF3, VCPIP1, VIRMA, WDR70
